Gene lists read by software from the paper's tables and supplementary files (Rummagene). Names were converted to human gene symbols, whatever the organism studied; row order is not kept.

Genes (11): IGF2BP1 METTL3 YTHDF2 METTL14 ALKBH5 YTHDF1 IGF2BP3 FTO YTHDC2 WTAP VIRMA
Column: 10020_2025_Article_1149.nxml-Table_1-m6A_regulator

Paper: PMC11917031
